Source: Rummagene, which extracts columns of genes from supplementary tables. Genes are given as human symbols even where the study used another organism, and not in the table's order.

Genes (57): ABCC8, ADIPOQ, ANKRD61, APOA4, ASCL2, ASPNAT, BCL11B, C1QL3, C1QTNF3, CA10, CALB1, CBLN2, CCDC136, CDHR1, CHRDL2, CRYBA2, DIRAS3, DOC2A, ENKD1, FRMD5, FZD9, GDAP1L1, GSTM3, HENMT1, HMGCR, HMGCS1, HS3ST2, INCA1, KIAA0408, KLHL33, KLHL34, KRT24, LGALS13, LINGO4, MAEL, MEGF11, MEI1, NRTN, OGDHL, OTOS, PLCE1, PRR29, S100A12, SAMD14, SNAI3, SPAG4, SPTBN5, TAFA1, TESMIN, TMEM255B, TRARG1, TRPC7, TSKS, TTLL6, TVP23A, WNT8B, ZPBP
Column: 204_2025_4151_MOESM1_ESM.xlsx-A_LOW_DOSE-gene_name

Paper: PMC12477095
